Paper: PMC2914056
Gene lists read by software from the paper's tables and supplementary files (Rummagene). Names were converted to human gene symbols, whatever the organism studied; row order is not kept.

Column: 1471-2105-11-392-S4.XLS-S_table3-Literature_validation_of_Non-mutated_genes_within_biopolymer_metabolic_process_module_module_27
Caption: literature validation. We found that all non-mutated genes were implicated in tumorigenesis (Additional file **4**)  Additional file 4Literature evidence for non-mutated genes in the 'biopolymer metabolic process' module  Click here for file
Genes (22): MSH6, JUN, CHEK2, RPA2, NBN, RPA1, FANCA, E2F1, PCNA, CDC25A, BRCA2, BRIP1, EXO1, MDC1, H2AX, CCND1, PLK3, MSH2, BRCA1, FUBP1, TP53BP1, CDC25C

Column: 1471-2105-11-392-S1.XLS-module_lists-96_co-regulated_modules_column_1_is_symbol_ID_columu_2_is_entrezgene_ID
Caption: seed expanding; and (iii) overlap filtering. Finally, we obtained 96 co-regulated modules (Additional file **1**)  Additional file 1Information about the 96 co-regulated modules  Click here for file
Genes (740): STAT5A, CAV1, SP3, NCF2, FABP4, NOX1, SOX6, GNAS, FOXK2, MDC1, ILK, CAMK4, TPT1, EGR3, S100B, GNL3, VRK1, HDAC5, UCP2, CDKN3, NR0B2, HBG2, IL12B, BRIP1, EP300, MAX, CYBA, PDK4, LPL, ETS2, UQCRFS1, FOSL1, PMEL, NFKBIE, GRB2, TLN1, ATP5F1B, MSH2, TCF3, TEP1, FXR1, LRP8, FRAT1, CFLAR, WAS, IL3, BNIP3, IL15, MIP, GABPA, BCL10, RASGRP1, JUND, HAND2, LIG1, GSK3B, LIPC, NAB1, MYO6, BTC, IL12A, APH1B, HSPA9, HBB, SOX3, CDK3, CASP3, HCK, F2R, MAOB, ITGAV, RET, EIF4E, BAD, HMOX1, PTPN13, PLCG1, GP1BA, SMAD5, GH1, FADD, CYP7B1, ITGAL, PRG2, MCM3, CNTFR, GABPB2, EDNRB, CDC25C, GLI2, MSH6, PLAUR, FRAT2, PFDN5, ATF1, HBE1, PARP1, RBL1, NFYA, AGTR2, IL12RB1, ELK1, PPARGC1A, CSF1R, NFATC2, NFKB1, RFC5, SP1, PAX2, USF2, TOPORS, HDAC3, HNF4A, FDFT1, EREG, STMN1, RUNX1, FOS, ELF1, FLNA, REN, CD79A, MAPKAPK2, APOC2, GP6, REL, SNTA1, CD79B, F11, ELANE, MCM10, RAC1, CD8A, MARCKS, MCM4, BRCA1, UQCRB, APC, TP73, PGR, PIK3R2, VDAC1, WEE1, CR2, NCSTN, TLR3, PSENEN, FBXW11, CYP2D6, NLRP1, COX4I2, NFKB2, RPS6KA1, TRA, HMGB1, LHCGR, MMP2, PTTG1, FN1, BCR, PAX8, TCF7, TOP2B, NFIC, RIPK1, ITGA2, KRT1, VTN, PIK3R3, SIRPA, GATA6, ACTB, CSF2RB, BRCA2, LIFR, B2M, PLIN3, FXR2, PLK3, SPI1, AXIN2, MAPK14, AHSP, KLF17, TP53RK, CRADD, TK1, CD163, IFNGR1, CD72, SERPINB1, GLG1, CYCS, DUSP1, HNF1A, HBG1, PHOX2A, CEBPA, MAF, CASP2, NTRK2, PLA2G7, RAF1, IRF1, BAX, MLH1, GJA1, TYR, BTRC, MBD4, ALAS2, ANKRD2, ACADM, BCL6, SOCS3, FMR1, HBZ, TGFA, ABCA1, ECE1, PRKCD, TOP1, NR2F1, TEAD1, TNF, TERT, CASP8AP2, NFYB, IL2RA, GATA3, NFATC1, CCND2, SST, CTF1, APH1A, PHKG1, GNA11, TFDP1, IL15RA, DHFR, PTPN11, CD3D, AGTR1, S100G, CALR, KLF4, RB1, CKS1B, DNMT1, RARG, APBB1, IFNG, PADI3, RGS19, HAND1, HRAS, RIPK2, EPOR, SLPI, CD3G, CYB5R3, RUNX2, TSC22D3, JUN, NFKBIB, SIVA1, CCL2, CREM, PCNA, IL13RA2, BAG3, PRKACA, EEF2K, KLF1, CEBPG, POR, CCNB3, DMD, HRK, ATF3, MMP1, MPL, TBL1X, CDT1, TAL1, BCL2L11, POLD1, STAT1, TTR, CASP9, NUFIP2, RARB, F9, JAK2, GRB14, SHC1, APOB, FCGR1A, VIP, E2F5, KCNIP3, DOK1, CYP21A2, MOAP1, TGFB2, CYFIP2, ELK4, ADH1C, POLD2, MAPK12, ZNF106, CTSD, HAS2, RPA1, IRF4, SPTA1, THPO, SP4, RBP4, APOA1, CFB, UBE2I, PHB1, ZNF76, EPO, NTRK1, CCND3, BGLAP, EIF2B5, TAF1, GSTP1, WWOX, HP, MYC, IL2RG, GIGYF1, KIR3DL1, E2F6, PAX5, EXO1, BDKRB2, TYRP1, DCT, IRF2, CDK6, CD4, NOS3, FUBP1, GADD45G, PKMYT1, IGF1R, HPSE, COPS5, GAB1, BCL2, OTX1, C3, CXCR4, CTSL, CETP, OPRM1, GNAI2, GATA2, SMAD3, ALOX15, DDIT3, GAB2, IGFBP3, APOA4, NCOR2, PLAT, NR2F2, IL2, KCNK5, GDNF, APOC3, CD3E, SOX10, ITGAE, IL23A, ORC4, CBL, MAP2K1, POLB, RFC3, EDNRA, SKI, ERBB2, PKN1, RARA, DUSP4, MITF, CRKL, GRB7, EGFR, BMF, CDH1, LRP2, FRS2, CYFIP1, ALB, NUCLEOLIN, CDK2, CDC20, CCL5, COL7A1, MYBL2, PDGFB, CTSG, NF1, HSP90AA1, NUFIP1, RELA, NFATC4, IL7R, PTPN6, GYS1, DIO2, GGA2, FEN1, BCL2L10, NBN, APAF1, TGFBR2, S100A1, GFAP, CHEK2, IL2RB, IL4, FABP1, RXRG, POLA1, GATA4, RFC2, TP53, DUSP10, SREBF1, NAT10, CBS, CASP1, PDX1, BBC3, IGF2R, CYP19A1, TGFB1, IDE, RAPGEF1, NQO2, GFRA1, VCL, CD22, CRK, ITGB2, NDN, IL13RA1, SP2, CYB5A, MAPK1, USF1, GSK3A, RBL2, FASLG, AURKA, CIITA, ZIC2, NIN, MZF1, RALGDS, CASP8, HMGA1, GYPB, WARS1, KLK1, CBFA2T3, ITGA2B, RCHY1, GRB10, NRIP1, FANCA, NFE2L2, CCNA2, FOXP3, VEZF1, CCND1, CDK4, IL9R, NOD1, UTRN, POLD3, LDLR, VASP, MXD1, ITGB1, KLKB1, CFH, PSEN1, ETV4, AVEN, MED1, ADM, HLA-G, ZBTB17, PTGES3, CHUK, CEBPB, MTTP, FOXN2, FGG, ERRFI1, TFAP2A, MTIF2, MLANA, CAMK2G, VIM, FLT4, ERCC5, CYP11B2, FOXO3, PMS2, INS, RAD9A, RFC4, CD1D, E2F4, KLF11, SRY, GTF2I, STUB1, TGFBR3, CYP17A1, APOE, MARK1, NOSIP, BID, FOSL2, EPHX1, C4A, YBX1, MAPK8IP2, RIN1, CDK7, PLTP, BACE2, IRS2, LCP2, RXRA, TOPBP1, SREBF2, WT1, STAT3, AGT, NFKBIA, GPR143, IGF1, PPP1R13L, DLL1, FGA, HSF2, SDC4, HOXB4, IRS1, POU2F1, TIMP1, NRF1, OSM, EDN1, CAMK2A, PTGS2, NCOA1, JUNB, COL1A1, CDC25A, MMP13, RBPJ, IL6R, TNFRSF1A, GADD45B, AKT1, INSR, BSG, IL4R, CYC1, BLNK, VCAM1, IL7, PIK3R1, CR1, BCL3, NOS1, PSMD10, H2AC17, YY1, ITGB4, GRN, EGR1, SCARB1, PLN, HBA2, SRF, FGB, CD8B, MUC1, SMG6, E2F1, ORC2, ESR1, BIK, PHOX2B, PTHLH, LRP1, LEF1, EDN3, AHR, CCNE2, ZNF148, TP53BP1, APOL1, DEK, STAT4, DAG1, GYPC, ITGB3, FKBP4, IFNAR2, CASP10, CDC6, ATF2, CTCF, ERBB3, NCF4, APBA1, CDKN1A, EIF3K, FES, HDAC7, PAICS, CLCF1, SERPINA3, CDKN1B, CNTF, IL27RA, MAPT, ICAM1, LDLRAP1, MAP2K4, SOCS1, KLRC1, IKBKG, ATP1A3, MYT1, TOB1, ITGAM, HBA1, PTPN2, PRKCA, MAP3K14, TRD, MAPK8IP1, ETV5, TBP, PPARG, IL6ST, IL12RB2, GATA1, KNG1, CAMK2D, NFE2L1, LITAF, POLH, CD19, GADD45A, IKBKB, BCL2L1, SOST, STAT6, BACE1, ACTC1, PDIA3, ACE2, LIF, FKBP8, CGA, UQCRC1, PTPN1, TRH, RPS6KA3, GPSM2, RPA2, HSP90B1, MAP3K8, H2AX, CYBB, PIM1, MAPK8, APBB3, F13A1, SYK, PTK2, EGR2, GIPC1, LRP6, GC, ACTA1, MMP3, MAT2A, KAT5, APP, SNTB1, ITGB7, CCNB2, SOX9, CCNA1, ETS1, NR2C2, SERPINE1, UNG, STAT5B, CD44, KRT14, PLG, MCM2, COL5A3, SMAD4, MYBL1, COL1A2, MAFG, CCNE1, ZAP70, PENK, NOSTRIN, NR3C1, FYN, EGF, IL23R, PIGR, CREB1, HSPA1A, CTNNB1, PRSS8, SELE
